Source: Rummagene, which extracts columns of genes from supplementary tables. Genes are given as human symbols even where the study used another organism, and not in the table's order.

Genes (1359): AAK1, AASDHPPT, ABCE1, ABI3BP, ACADSB, ACAP2, ACAT2, ACHE, ACKR3, ACOT11, ACTA2, ACTG2, ACTR2, ACVR2B, ADAM19, ADAMDEC1, ADAMTS1, ADAMTS17, ADAMTS4, ADAMTSL4, ADCY3, ADCY8, ADGRA1, ADGRG1, ADGRL2, ADGRL3, ADM, ADNP, ADORA1, ADPRM, ADRA2B, ADRA2C, AFF4, AFG1L, AGGF1, AGL, AGO3, AGRN, AGT, AHCTF1, AHI1, AHNAK2, AHR, AKAP9, AKR1C1, AKR1C8, AKT3, ALDH1A1, ALG13, ALMS1, AMD1, ANAPC13, ANGPT1, ANK1, ANKHD1, ANKIB1, ANKRD1, ANKRD12, ANKRD17, ANKRD37, ANKRD50, ANKRD52, ANLN, ANO1, ANXA8, AP1G1, AP3B1, AP4E1, APC, APLN, AQR, ARFGEF1, ARG1, ARHGAP42, ARHGAP5, ARHGDIG, ARHGEF12, ARHGEF3, ARHGEF37, ARID2, ARID4A, ARID5A, ARID5B, ARK2C, ARL14EP, ARL5A, ARL5B, ARMC8, ARRB1, ASB2, ASCC3, ASH1L, ASPG, ASPN, ASTN1, ASXL2, ATAD2, ATAD2B, ATF2, ATF3, ATF6, ATG2B, ATG9B, ATL1, ATM, ATOH8, ATOSA, ATP11B, ATP11C, ATP2B1, ATP2B3, ATP8B3, ATP8B4, ATR, ATRX, B3GALT1, BAG4, BBS10, BBS12, BBX, BCL2L1, BCLAF1, BDNF, BDP1, BEND5, BHLHE40, BHLHE41, BIRC6, BLM, BLTP1, BLTP3B, BLVRB, BMPR1A, BMPR2, BNIP3, BOD1L1, BPTF, BRD10, BTAF1, BTBD7, BTBD8, C1GALT1C1, C1QL3, C1QTNF6, C2CD5, CA12, CA9, CAB39, CABP1, CACNA1C, CACNA1I, CACNA2D1, CACNG5, CADPS, CALD1, CALY, CAMK2N2, CAMKV, CAPN6, CAPRIN2, CAPZA2, CASKIN1, CASP8AP2, CBX6, CCAR1, CCDC112, CCDC14, CCDC186, CCDC191, CCDC25, CCDC62, CCDC66, CCDC91, CCL2, CCNG2, CCNH, CCNL1, CCNT2, CCP110, CCPG1, CCSER2, CD2AP, CD59, CD5L, CD70, CDA, CDC14B, CDC27, CDC42BPA, CDCP1, CDK14, CEBPD, CEBPZ, CENPC, CEP112, CEP120, CEP126, CEP162, CEP170, CEP19, CEP41, CEP57, CEP63, CEP83, CEP95, CERS6, CES1, CFAP44, CFAP97, CFD, CFL2, CGNL1, CH25H, CHD1, CHIC1, CHM, CHML, CHMP2B, CHORDC1, CHRNA3, CHRNB2, CHST2, CHST4, CIART, CIBAR1, CIP2A, CIRSR, CKAP2L, CKAP5, CLASP2, CLIC2, CLIP1, CLOCK, CLTRN, CNN1, CNOT1, CNOT2, CNOT4, CNST, CNTN2, CNTNAP1, COBLL1, COL12A1, COL15A1, COL21A1, COL23A1, COL26A1, COL2A1, COMMD10, COMP, COPB1, COPS2, CORO2A, COXFA4L2, CPEB3, CPEB4, CPXM1, CREB1, CREG2, CRYBG3, CSDC2, CSF1, CSPG5, CTSL, CTSV, CTSZ, CTTNBP2NL, CUL3, CUL4B, CUL5, CWC22, CWC27, CWF19L2, CXCL16, DACH1, DBP, DBT, DCAF10, DCBLD2, DCLRE1A, DCLRE1C, DCPS, DCTPP1, DDHD2, DDR2, DDX6, DDX60, DEK, DENND10, DENND4A, DENND4C, DENND5B, DENND6A, DGKH, DHCR24, DHRS1, DHRS13, DHRS9, DHX29, DHX36, DHX57, DIAPH2, DICER1, DIO2, DIPK1A, DIS3, DLD, DLX2, DMXL1, DMXL2, DNAI3, DNAJB14, DNAJB4, DNAJC10, DNAJC13, DNAJC6, DNM1L, DNTTIP2, DOCK11, DOCK4, DOP1A, DPP8, DPT, DSG2, DTWD1, DTX1, DYNC1I2, DYNLT3, DYSF, E2F5, ECE2, ECEL1, ECM1, ECPAS, EDEM3, EDIL3, EFNB2, EGLN3, EGR1, EHBP1, EIF2AK2, EIF2AK4, EIF3A, EIF3F, EIF4G2, EIF4G3, EIF5B, ELK4, EMC2, EMG1, EMILIN1, EML4, EML6, EMSY, EMX2, ENGASE, ENKUR, ENO2, ENO3, ENPP6, EPAS1, EPC2, EPDR1, EPHA10, EPHA3, EPM2AIP1, ERBIN, ERCC6, ERCC6L2, ERFE, ERGIC2, ERO1A, ESCO1, ESF1, ESRP2, ETAA1, ETFRF1, ETV1, EXOC5, EXOC6, F2RL2, FADS1, FADS2, FAM110B, FAM114A1, FAM135A, FAM162A, FAM171B, FAM199X, FAM3D, FAP, FAR1, FAS, FAT4, FBLN7, FBXL16, FBXL17, FBXO16, FCHO2, FDPS, FER, FERMT2, FGD4, FGF11, FGF7, FGFR1OP2, FIBIN, FILIP1L, FKBP3, FLRT2, FNBP1L, FOCAD, FOXD1, FRG1, FRMPD3, FRS2, FRYL, FXYD6, G2E3, GABBR2, GABPA, GABRA2, GALNT15, GALNT18, GATA3, GBE1, GCC2, GCFC2, GCLC, GDAP1, GFM2, GFPT2, GFRA1, GGPS1, GJB2, GLCCI1, GLDN, GLIPR1, GLIS3, GLRX, GMPS, GNA14, GNAO1, GNAQ, GNB4, GNG12, GNPDA2, GPALPP1, GPATCH2, GPBP1, GPR21, GPX8, GSR, GTF2H1, GTF3C3, GTSF1, GULP1, GXYLT1, GYS1, H3C6, HAGH, HAPLN4, HAUS6, HBS1L, HCFC2, HDGFL1, HEATR5B, HECTD1, HECW2, HELB, HERC6, HES2, HES4, HGF, HILPDA, HIPK1, HIVEP2, HK1, HK2, HLTF, HLX, HMCN1, HMG20A, HMX1, HOOK3, HOXA3, HOXA7, HSBP1L1, HSP90B1, HSPA4, HSPA4L, HTR2A, HTR6, HUWE1, HVCN1, IBTK, ICAM3, ICE2, ID4, IDE, IFI44L, IFIT3, IFT81, IGF1, IGFBP3, IGFBP4, IGIP, IKZF5, IL11, IL13RA1, IL17D, IL18BP, IL1R1, IL33R, IL4R, IL6R, IL6ST, IMPACT, INHBA, INO80D, INPP5F, INSIG2, INTS12, INTS13, INTS6, IPMK, IPO8, IQGAP1, IQUB, ISLR2, ISM1, ITGB3, ITGB4, ITGB8, ITPR2, ITSN2, IWS1, JAG2, JAK3, JAKMIP3, JMJD1C, JPH2, KAT2B, KAT6A, KBTBD3, KCNA6, KCNE4, KCNJ11, KCNJ2, KCNK9, KCNMA1, KCNQ2, KCTD11, KIAA0586, KIAA1210, KIF12, KIF1B, KIF21A, KIF3A, KIF5B, KIT, KLF12, KLF5, KLF9, KLHL15, KLHL20, KLHL7, KLK13, KMT2E, KMT5B, KPNA3, KPNA5, KRIT1, KRR1, KSR1, KTN1, L1TD1, LACC1, LAMA3, LANCL3, LAPTM4B, LARP4, LATS1, LCORL, LDB3, LEO1, LGALS3, LIN7C, LIN9, LIPG, LMBRD2, LMO7, LMOD1, LNPEP, LOXL2, LOXL4, LPP, LRCH2, LRIF1, LRP11, LRP1B, LRP2, LRP6, LRP8, LRPPRC, LRRK2, LRRN3, LRRN4CL, LTN1, LUC7L3, LUM, LY6G6C, LYPD6, LYRM2, LYSMD3, LYST, LZTS1, MAFF, MAK16, MALT1, MAN1A2, MAP10, MAP1B, MAP3K2, MAP3K20, MAP3K6, MAP4K3, MAP6, MAP7D3, MAPDA, MAPK4, MAPK6, MAPK8, MATR3, MBD4, MBD5, MBLAC2, MBNL1, MBNL2, MBTPS2, MCAM, MCTP2, MECOM, MED14, MEDAG, MEF2C, MEIS1, MESP1, MEST, METAP2, METTL14, MFAP2, MFAP3L, MFN1, MGA, MGAM2, MGAT3, MGLL, MICU3, MIER1, MINPP1, MKLN1, MLANA, MLLT3, MMD, MMP16, MMP17, MMP3, MOB1A, MOB1B, MON2, MOSPD2, MPDZ, MPHOSPH9, MRAS, MRE11, MRPL1, MS4A10, MSANTD4, MSH3, MSX1, MT-ATP6, MT-ATP8, MT-CO2, MT-ND1, MT-ND2, MT-ND3, MT-ND4, MT-ND4L, MT-ND5, MT1A, MTF2, MTMR9, MTREX, MTSS1, MUC1, MXI1, MYCBP2, MYL9, MYLK2, MYO5A, MYO9A, MYSM1, N4BP1, N4BP2, N4BP2L1, N4BP2L2, NAA15, NAA25, NAALADL2, NAP1L5, NBEA, NBN, NCALD, NCF1, NCKAP1, NCOA1, NCOA2, NCOA7, NDRG1, NDRG2, NDUFA3, NEBL, NEDD1, NEDD9, NEK1, NEMF, NEXN, NF1, NFAT5, NFE2L2, NFIA, NFIB, NFXL1, NHLRC2, NHS, NIN, NINJ1, NIPAL4, NIPBL, NKD1, NKTR, NKX2-2, NLRP6, NMB, NMD3, NMNAT3, NOC3L, NOCT, NOG, NOL8, NOP58, NOVA1, NOX4, NOXRED1, NPHP3, NPHS2, NPR1, NQO1, NR1D2, NR2F6, NR4A1, NREP, NRIP1, NRN1, NSD3, NSRP1, NT5C2, NTNG2, NUAK2, NUDT12, NUFIP2, OGFRL1, OLFM2, OPA1, OPHN1, ORC3, ORC4, OSBPL8, OSBPL9, OTUD4, OTUD6B, OVOL1, OXR1, P2RX7, P2RY6, P3H2, P4HA1, PALMD, PALS1, PANK3, PANX2, PAPLN, PAPOLA, PAPOLG, PARD3B, PARVB, PAWR, PBRM1, PBX1, PBX4, PCBP3, PCM1, PDCD4, PDE1A, PDE4C, PDE5A, PDIK1L, PDK1, PDZD8, PELI1, PFDN1, PFKFB1, PFKFB3, PGAP1, PGM1, PGM2, PHAX, PHC3, PHF14, PHF20L1, PHF3, PHLDB2, PHTF2, PIAS1, PIBF1, PICALM, PIK3C2B, PIK3C3, PIK3CA, PIKFYVE, PIR, PITPNC1, PJA2, PLA2G4A, PLAG1, PLAGL1, PLBD1, PLCB1, PLCB4, PLEKHA5, PLEKHH2, PLEKHN1, PLPPR1, PLPPR2, PLPPR4, PLS3, PLXDC2, PMS1, PNPT1, PODNL1, PODXL2, POLM, POLR3G, POU2F1, POU5F2, PPHLN1, PPIG, PPIP5K2, PPL, PPM1H, PPM1K, PPP1R12A, PPP1R15A, PPP1R3B, PPP1R3C, PPP1R3G, PPP2R2C, PPP4R3B, PRDM1, PRDM8, PRDX6, PRELP, PREPL, PRIMA1, PRKAA1, PRKD1, PRKD3, PRKG1, PROKR1, PRPF38B, PRPF40A, PRRC2C, PRRT1, PRRX1, PRSS23, PSIP1, PSMD12, PSME4, PTAR1, PTGDR2, PTGS1, PTGS2, PTPN11, PTPN4, PUM3, PURA, PUS10, PUS3, PUS7L, PWWP3B, QSER1, RAB30, RAB33B, RAB3IL1, RABGAP1L, RAD17, RAD50, RALGAPA1, RALGAPB, RALYL, RAMP3, RANBP6, RAPGEF6, RAPGEFL1, RASGRF2, RASSF7, RASSF8, RAVER2, RBBP6, RBL1, RBM12B, RBM25, RBM26, RBM27, RBM41, RBMS1, RC3H1, RC3H2, RCOR3, RCVRN, RDX, RECQL, REEP1, RELCH, REM1, RESF1, REV3L, RFC1, RFESD, RFX3, RFX7, RGS20, RGS22, RGS4, RHOBTB2, RHOT1, RIC8B, RIF1, RIMKLA, RIPK4, RLIM, RMI1, RND2, RND3, RNF144B, RNF168, RNF19B, RNF208, RNF24, RNF38, RNF39, RNGTT, RNPC3, ROBO1, ROCK1, ROCK2, RPAP3, RPGRIP1L, RPS6KA3, RPS6KB1, RRAD, RRM2B, RRP15, RRP7A, RSBN1L, RSF1, RSPO1, RSPRY1, RSRC2, RTKN2, RTN4R, S100B, SACK1G, SAMD1, SASS6, SATB2, SBF2, SCAF11, SCAI, SCAPER, SCD, SCFD1, SCUBE3, SDC3, SDC4, SEC16B, SEC62, SECISBP2L, SEMA3C, SEMA3D, SEMA3E, SEMA3F, SEMA4B, SEMA6D, SEMA7A, SENP5, SENP6, SENP7, SEPSECS, SERPINB9, SERPINE1, SESN3, SESTD1, SETD2, SETD7, SETDB2, SETX, SFPQ, SFRP1, SFRP4, SFRP5, SFXN5, SGPP2, SH2B2, SH3BGRL, SH3D19, SHANK3, SHPRH, SIRT1, SKIC3, SKIL, SLAIN2, SLC12A5, SLC15A3, SLC17A7, SLC1A2, SLC1A3, SLC25A21, SLC25A22, SLC25A30, SLC25A36, SLC2A1, SLC2A12, SLC2A3, SLC35A3, SLC35A5, SLC39A2, SLC43A2, SLC6A17, SLC7A4, SLC7A8, SLIT1, SLITRK6, SLK, SLMAP, SLTM, SMAD5, SMARCA2, SMARCA5, SMARCAD1, SMC3, SMC5, SMC6, SMCHD1, SMG1, SMIM1, SMIM10L1, SMS, SNCB, SNED1, SNTA1, SNX13, SNX16, SOCS2, SOCS4, SOCS5, SON, SOS1, SOS2, SPEN, SPG11, SPHK1, SPICE1, SPIN3, SQLE, SREK1, SREK1IP1, SRFBP1, SRP72, SRR, SS18, SSB, SSPN, SSTR1, ST3GAL2, ST3GAL5, ST8SIA4, ST8SIA5, STAG2, STAG3, STAM2, STAU2, STC1, STC2, STEAP2, STK17B, STK3, STK36, STK38, STK38L, STX11, STXBP4, STXBP5, STXBP6, SUB1, SULF2, SULT1A3, SUPT16H, SUPT20H, SUSD4, SUZ12, SVEP1, SVIL, SYNE1, SYNE2, SYNPO2, TAB2, TAB3, TACSTD2, TAF1, TAOK1, TAOK3, TARDBP, TASOR, TAX1BP1, TBC1D15, TBC1D23, TBC1D31, TBC1D32, TBCK, TBX4, TCF12, TEAD1, TENT2, TENT4B, TENT5C, TERF1, TET1, TFRC, TGFB2, THAP2, THAP5, THAP6, THOC1, THOC2, THRB, THUMPD1, THY1, TIA1, TICRR, TIMP3, TMEM106A, TMEM106B, TMEM119, TMEM123, TMEM132E, TMEM160, TMEM245, TMEM268, TMEM45A, TMEM67, TMEM68, TMEM74B, TMF1, TMOD1, TMPRSS7, TMTC3, TNFSF15, TNKS, TNPO1, TNRC6A, TOMM34, TOP2B, TOPORS, TPBGL, TPPP3, TPR, TRAK2, TRAPPC8, TRDMT1, TRIB2, TRIL, TRIM2, TRIM24, TRIM33, TRIM36, TRIM65, TRIM9, TRIP11, TRIQK, TRMT13, TRPA1, TRPM7, TRPS1, TRUB1, TSNAX, TSPAN11, TSPOAP1, TTBK2, TTC14, TTC3, TTC33, TTLL7, TUBB2B, TUBB4A, TUT4, TUT7, TWF1, TXNRD1, U2SURP, UACA, UAP1, UBA5, UBA6, UBN2, UBR1, UBR5, UBXN7, UFL1, UFM1, UGGT1, UGGT2, UGT1A6, UNC45B, UPP1, USF3, USO1, USP1, USP15, USP16, USP25, USP34, USP38, USP45, USP47, USP53, USP8, USP9X, UTP20, UTRN, UTS2R, VASH2, VAX2, VCPIP1, VDAC3, VEGFA, VMA22, VPS13A, VPS13B, VPS13C, VPS26A, VPS4B, VPS54, VWA1, VWA8, WAC, WAPL, WASHC4, WASHC5, WDR12, WDR75, WFDC1, WFIKKN1, WNT11, WNT5A, WNT7B, WRN, WWC1, WWP1, XPA, XPR1, XRN1, YARS2, YES1, YME1L1, YTHDC1, YTHDC2, YTHDF3, ZBED5, ZBTB10, ZBTB20, ZBTB33, ZBTB35, ZBTB37, ZBTB38, ZBTB6, ZBTB8A, ZC2HC1A, ZC3H11A, ZC3H13, ZC3H15, ZCCHC2, ZDBF2, ZDHHC17, ZEB1, ZEB2, ZFC3H1, ZFP62, ZFP91, ZFR, ZFR2, ZFX, ZHX1, ZMAT3, ZMYM1, ZMYM4, ZMYM6, ZNF10, ZNF106, ZNF146, ZNF148, ZNF181, ZNF182, ZNF184, ZNF197, ZNF24, ZNF25, ZNF260, ZNF280C, ZNF280D, ZNF287, ZNF318, ZNF322, ZNF331, ZNF33B, ZNF354A, ZNF37A, ZNF395, ZNF397, ZNF473, ZNF484, ZNF507, ZNF514, ZNF518A, ZNF529, ZNF567, ZNF570, ZNF583, ZNF638, ZNF644, ZNF652, ZNF658, ZNF674, ZNF770, ZNF800, ZNF81, ZRANB3, ZUP1
Column: DataSheet4.xls-Sheet3-Unnamed_25; Table4.XLS-Sheet3-Unnamed_25
Caption: Click here for additional data file

Paper: PMC9532862
